Source: Rummagene, which extracts columns of genes from supplementary tables. Genes are given as human symbols even where the study used another organism, and not in the table's order.

Genes (196): ABCA1 ABCC5 ABHD12 ABI1 ACSL4 ADIPOR2 AGTRAP ALOX5AP ANXA3 APLP2 APOC1 APOE ASAH1 ATP1B1 ATP6AP1 ATP6V0B ATP6V0C B2M BSG C1QA C1QB C1QC C5AR1 CASP4 CCL3 CCNG2 CCR2 CD2AP CD53 CD63 CD68 CD74 CD81 CD83 CD84 CD9 CD99L2 CEBPA CFP CH25H CKB CLEC4F CLIC2 CMKLR1 CNDP2 CPVL CSF1R CSF2RB CST3 CTSA CTSB CTSC CTSD CTSH CTSK CTSL CTSS CTSZ CXCR3 CYBA DDIT3 DEGS1 DHRS9 DNAJA4 DNASE2 DPP7 ELOVL1 ENTPD1 ENTPD2 FABP5 FCER1G FCGR3A FGL2 FKBP2 FOSB FOSL1 FUCA2 FZD2 G0S2 GIMAP1-GIMAP5 GJA4 GLUD1 GLUL GM2A GNG10 GRN HAMP HAVCR1 HAVCR2 HBEGF HEXB HLA-A HLA-DOA HLA-DOB HSP90B1 HSPA5 HSPB1 ICAM1 IER3 IFI30 IGF2 IL10RA IL1B IL1R1 IL1R2 IL6R ITGAE ITGAX ITGB2 ITM2B LECT2 LGALS2 LGALS3BP LGALS9 LGMN LIPG LTA4H LTB4R LYG1 LYPD8 M6PR MAFB MARCO MCAM MERTK MFAP4 MGAT1 MGST1 MMP14 MPEG1 MPP1 MPZL2 MR1 MRC1 MS4A14 MS4A4A MX2 NAGA NAPSA NFILZ NPC2 NUCB1 PDGFB PECAM1 PGD PLEK PLEKHO1 PLIN2 PMAIP1 PPIB PRCP PROKR1 PRSS16 PSAP PTX4 PYCARD RAC1 RASGEF1B RCSD1 RNASEK RNF213 SCARB2 SCN4B SCPEP1 SDC4 SDCBP2 SERINC2 SERPINE1 SGK1 SLC1A3 SLC20A1 SLC22A4 SLC22A5 SLC2A6 SLC30A1 SLC35F6 SLC3A2 SLC45A4 SLC7A7 SLC9A1 SLCO2B1 SMOX SRGAP3 STAB1 STOML3 SWAP70 TCIM TCIRG1 TGOLN2 TIMP4 TMEM269 TMEM59 TMEM63B TNFSF12 TTYH3 VMP1
Column: elife-91427-supp4.xlsx-MarkersMG_sign_up_hs_orthologs-ortholog_name; elife-91427-supp4.xlsx-MG_Enrichr_list_hs_orthologs-ortholog_name

Genes (326): ABI1 ACTB ACTN1 ADRB2 AFAP1L2 AGPAT3 AIF1L AKT3 ANK2 ANXA11 ARAP3 ARHGAP12 ARHGAP17 ARHGAP29 ARHGAP4 ARHGAP45 ARHGDIA ARHGDIG ARHGEF15 ARL6IP1 ARPC1B ARPC4 ARPC5 ARVCF ASAP2 ATF3 ATF4 ATP10D ATP2B1 BAHCC1 BATF3 BCAM BCL2L10 BCL6 BHLHE40 BIK BIN1 BLNK BSG BTK C1QTNF5 C3orf70 CADM1 CADM4 CAMK1 CAPNS1 CAPZA1 CBLB CBX7 CCL19 CCND1 CD209 CD53 CD74 CDC42 CDK6 CELF2 CFL1 CH25H CHL1 CITED4 CKB CLMP CMKLR1 CMTM7 CNN3 CNOT6 CNTFR COX6A1 CRIM1 CRYBG1 CSNK1G2 CST1 CTNND2 CTSK CTSS CXCL9 CYBA CYFIP1 CYRIB CYTH4 DAB2IP DAPP1 DBNL DDIT4 DDX5 DEF6 DENND2D DESI2 DNAJB1 DNAJB8 DOCK10 DOK2 DUSP1 DUSP6 ECE2 EEIG1 EHBP1L1 EMC7 EPDR1 ERBIN ERO1B FBXO34 FCAMR FCER1G FCRL5 FES FGD4 FGF12 FGR FKBP5 FLT3 FMNL1 FNBP1L FOS FRMD4B FYB1 GAB1 GABARAP GADD45B GALNT1 GLB1L GM2A GNAI1 GNG2 GPATCH8 GPX1 GRB2 GRIA4 GRN GSE1 HCK HCLS1 HCST HEPACAM2 HES4 HIPK3 HLA-A HLA-DOB HSP90AB1 HSPA1A HSPA1L HSPA2 HSPB1 HSPH1 HUWE1 ID2 IDS IKZF1 IL12B IL21 IL2RB IL31RA INSIG1 IPCEF1 IQSEC1 IRAK3 IRF2 IRF2BP2 IRF8 ITGAE JDP2 JUN JUNB KAZALD1 KCNQ5 KCTD12 KDM2B KIF1B KIF21B KLF12 KLF6 KRT18 LCP1 LMBRD1 LPAR6 LYG2 LYN MAFG MARCHF8 MARCKSL1 MBNL3 MCL1 MFNG MICAL3 MKNK2 MORC4 MPEG1 MRAS MRTFA MSI1 MSI2 MYCBP2 MYH7 MYLIP MYO18A MYO1F MYT1 NAV3 NCAM1 NCF1 NCK1 NCOR2 NET1 NHERF1 NME1 NRDC NRXN2 NUP160 OSBPL2 OSBPL9 PAQR9 PDE4DIP PDXK PFKFB3 PHETA2 PHF20 PIK3AP1 PIK3CD PIK3R3 PIM1 PLAAT4 PLCB3 PLEK PLEKHF1 PLEKHO2 PLPP3 PLXNA3 PLXNB1 PLXNC1 PPP1R15A PRKCB PROKR1 PSAP PTPN18 PTPN6 PTPRC PTPRJ RAB5A RAB8B RAC2 RAP1B RAP1GAP2 RAPGEF2 RBM47 RGS2 RHOG RPA2 RYR3 S1PR1 SALL3 SASH1 SEMA4A SEMA6C SEMA7A SEPTIN12 SERINC5 SETX SGK3 SH2D6 SH3KBP1 SIGLEC15 SKIL SLC12A2 SLC12A7 SLC15A4 SLC25A39 SLC35F6 SLC35G2 SLC43A3 SMOX SNTB1 SNX22 SOCS1 SOCS3 SPAG1 SPECC1 SPI1 SPOCK3 SRGAP2 SSBP3 SSH3 ST3GAL3 STK17B STK35 SULT4A1 SUSD6 SYK TAGAP TANC2 TBC1D10B TCIM TEP1 TIAM1 TIFA TIMP2 TIPARP TLR6 TLR8 TMEM106C TMEM178A TMEM59 TNFRSF11B TNFRSF1A TNFRSF21 TNIP3 TOP1 TOP1MT TPM1 TPM3 TRAM1 TRIM64 TSC22D3 TTYH3 UBB UBE2E2 UNC93B1 URGCP WASF2 WIPF1 XCR1 YWHAG ZFP36L1 ZNF385A ZNF609 ZSWIM5
Column: elife-91427-supp4.xlsx-MarkersDC_sign_up_hs_orthologs-ortholog_name

Genes (326): ABI1 ACTB ACTN1 ADRB2 AFAP1L2 AGPAT3 AIF1L AKT3 ANK2 ANXA11 ARAP3 ARHGAP12 ARHGAP17 ARHGAP29 ARHGAP4 ARHGAP45 ARHGDIA ARHGDIG ARHGEF15 ARL6IP1 ARPC1B ARPC4 ARPC5 ARVCF ASAP2 ATF3 ATF4 ATP10D ATP2B1 BAHCC1 BATF3 BCAM BCL2L10 BCL6 BHLHE40 BIK BIN1 BLNK BSG BTK C1QTNF5 C3orf70 CADM1 CADM4 CAMK1 CAPNS1 CAPZA1 CBLB CBX7 CCL19 CCND1 CD209 CD53 CD74 CDC42 CDK6 CELF2 CFL1 CH25H CHL1 CITED4 CKB CLMP CMKLR1 CMTM7 CNN3 CNOT6 CNTFR COX6A1 CRIM1 CRYBG1 CSNK1G2 CST1 CTNND2 CTSK CTSS CXCL9 CYBA CYFIP1 CYRIB CYTH4 DAB2IP DAPP1 DBNL DDIT4 DDX5 DEF6 DENND2D DESI2 DNAJB1 DNAJB8 DOCK10 DOK2 DUSP1 DUSP6 ECE2 EEIG1 EHBP1L1 EMC7 EPDR1 ERBIN ERO1B FBXO34 FCAMR FCER1G FCRL5 FES FGD4 FGF12 FGR FKBP5 FLT3 FMNL1 FNBP1L FOS FRMD4B FYB1 GAB1 GABARAP GADD45B GALNT1 GLB1L GM2A GNAI1 GNG2 GPATCH8 GPX1 GRB2 GRIA4 GRN GSE1 HCK HCLS1 HCST HEPACAM2 HES4 HIPK3 HLA-A HLA-DOB HSP90AB1 HSPA1A HSPA1L HSPA2 HSPB1 HSPH1 HUWE1 ID2 IDS IKZF1 IL12B IL21 IL2RB IL31RA INSIG1 IPCEF1 IQSEC1 IRAK3 IRF2 IRF2BP2 IRF8 ITGAE JDP2 JUN JUNB KAZALD1 KCNQ5 KCTD12 KDM2B KIF1B KIF21B KLF12 KLF6 KRT18 LCP1 LMBRD1 LPAR6 LYG2 LYN MAFG MARCHF8 MARCKSL1 MBNL3 MCL1 MFNG MICAL3 MKNK2 MORC4 MOV10L1 MPEG1 MRAS MRTFA MSI1 MSI2 MYCBP2 MYH7 MYLIP MYO18A MYO1F MYT1 NAV3 NCAM1 NCF1 NCK1 NCOR2 NET1 NHERF1 NME1 NRDC NRXN2 NUP160 OSBPL2 OSBPL9 PAQR9 PDE4DIP PDXK PFKFB3 PHETA2 PHF20 PIK3AP1 PIK3CD PIK3R3 PIM1 PLAAT4 PLCB3 PLEK PLEKHF1 PLEKHO2 PLPP3 PLXNA3 PLXNB1 PLXNC1 PPP1R15A PRKCB PROKR1 PSAP PTPN18 PTPN6 PTPRC PTPRJ RAB5A RAB8B RAC2 RAP1B RAP1GAP2 RAPGEF2 RBM47 RGS2 RHOG RPA2 RYR3 S1PR1 SALL3 SASH1 SEMA4A SEMA6C SEMA7A SEPTIN12 SERINC5 SETX SGK3 SH2D6 SH3KBP1 SKIL SLC12A2 SLC12A7 SLC15A4 SLC25A39 SLC35F6 SLC35G2 SLC43A3 SMOX SNTB1 SNX22 SOCS1 SOCS3 SPAG1 SPECC1 SPI1 SPOCK3 SRGAP2 SSBP3 SSH3 ST3GAL3 STK17B STK35 SULT4A1 SUSD6 SYK TAGAP TANC2 TBC1D10B TCIM TEP1 TIAM1 TIFA TIMP2 TIPARP TLR6 TLR8 TMEM106C TMEM178A TMEM59 TNFRSF11B TNFRSF1A TNFRSF21 TNIP3 TOP1 TOP1MT TPM1 TPM3 TRAM1 TRIM64 TSC22D3 TTYH3 UBB UBE2E2 UNC93B1 URGCP WASF2 WIPF1 XCR1 YWHAG ZFP36L1 ZNF385A ZNF609 ZSWIM5
Column: elife-91427-supp4.xlsx-DC_Enrichr_list_hs_orthologs-SIGLEC15

Paper: PMC12698085
